Paper: PMC11347251
Source: Rummagene, which extracts columns of genes from supplementary tables. Genes are given as human symbols even where the study used another organism, and not in the table's order.

Column: thorax-2023-220230.nxml-Table_4-Unnamed_0
Genes (5): C11orf96, DUSP2, IL17C, OASL, TNFAIP3
